Gene lists read by software from the paper's tables and supplementary files (Rummagene). Names were converted to human gene symbols, whatever the organism studied; row order is not kept.

Genes (7): MIB1, MME, CD68, BCL2, BCL6, BCOR, CD8A
Column: vdad136_suppl_supplementary_tables_s1-s5_figures_s1-s6.docx-0-Antibody
Caption: 46 cases having both (Figure 1B). Details of the multimodal workflow are provided in **Supplementary Materials**  Click here for additional data file

Paper: PMC10676053
